Source: Rummagene, which extracts columns of genes from supplementary tables. Genes are given as human symbols even where the study used another organism, and not in the table's order.

Genes (28): ANXA1, CCL2, CXCL1, CXCL11, CXCL13, CXCL2, CXCL9, CXCR1, FKBP4, FKBP5, GAPDH, IL10, IL11, IL16, IL17A, IL17F, IL18, IL1RN, IL22, IL24, IL33, IL34, IL4, IL6, IL7, IL9, SGK1, TLR4
Column: 41380_2021_1016_MOESM1_ESM.docx-0-Gene_Abbrev
Caption: mice were injected with one of the lentiviral reporters (NFκB-Luc2CP, GR-Luc2CP, or elongation factor (EF)**1**  Supple information

Paper: PMC7821461
